Gene lists read by software from the paper's tables and supplementary files (Rummagene). Names were converted to human gene symbols, whatever the organism studied; row order is not kept.

Genes (1442): A1BG, A2M, ABCB6, ABCB9, ABCG2, ABI1, ABI3BP, ACADVL, ACAN, ACAT2, ACE, ACHE, ACKR1, ACLY, ACP1, ACSL3, ACSL4, ACTA1, ACTB, ACTG1, ACTN1, ACTN4, ACTR1A, ACTR2, ACTR3, ADAM10, ADCY6, ADD1, ADD3, ADGB, ADGRE3, ADGRE5, ADGRG3, ADGRG6, ADIPOQ, ADSL, AFM, AGO2, AGT, AHCY, AHNAK, AHSG, AIDA, AK1, AK7, AKR1B1, AKR7A2, ALAD, ALB, ALDH16A1, ALDH1A1, ALDH3B1, ALDH9A1, ALDOA, ALDOC, ALOX12, ALOX5AP, ALPL, AMBP, AMPD2, ANGPT1, ANGPTL6, ANK1, ANO6, ANPEP, ANTXR1, ANTXR2, ANXA1, ANXA11, ANXA2, ANXA3, ANXA4, ANXA5, ANXA6, ANXA7, AP1B1, AP1G1, AP2A1, AP2B1, AP2M1, APBB1IP, APCS, APEH, APMAP, APOA1, APOA2, APOA4, APOA5, APOB, APOC1, APOC2, APOC3, APOC4, APOD, APOE, APOF, APOH, APOL1, APOM, APP, APRT, AQP1, ARAP1, ARF4, ARF5, ARF6, ARG1, ARHGAP1, ARHGAP15, ARHGAP18, ARHGAP45, ARHGDIA, ARHGDIB, ARL15, ARL6IP5, ARL8B, ARPC1A, ARPC1B, ARPC2, ARPC3, ARPC4, ARPC5, ARPC5L, ARRB1, ARRDC1, ART4, ASAH1, ASAP1, ASL, ATIC, ATL3, ATP11A, ATP1A1, ATP1B3, ATP2A2, ATP2A3, ATP2B1, ATP2B4, ATP5F1A, ATP5F1B, ATP5F1C, ATP6AP1, ATP6V0A1, ATP6V0C, ATP6V0D1, ATP6V1A, ATP6V1B2, ATP6V1E1, ATRN, AZGP1, B2M, BAIAP2, BAIAP3, BASP1, BCAM, BCAP31, BCHE, BID, BIN2, BLMH, BLVRA, BLVRB, BNC2, BOLA3, BPGM, BPI, BPIFB1, BROX, BSG, BST1, BST2, BTD, BTK, C16orf54, C1QA, C1QB, C1QBP, C1QC, C1R, C1RL, C1S, C1orf198, C1orf56, C2, C2CD5, C3, C4A, C4BPA, C4BPB, C4B_2, C5, C5AR1, C6, C6orf120, C7, C8A, C8B, C8G, C9, CA1, CA13, CA2, CA3, CA4, CAB39, CAD, CALD1, CALML5, CALR, CAMP, CAND1, CANX, CAP1, CAPG, CAPN1, CAPN5, CAPNS1, CAPZA1, CAPZA2, CAPZB, CARHSP1, CARM1, CARS1, CASP14, CASP3, CAST, CAT, CAVIN2, CBR1, CCDC32, CCS, CCT2, CCT3, CCT4, CCT5, CCT6A, CCT7, CCT8, CD101, CD109, CD14, CD151, CD177, CD2, CD226, CD247, CD248, CD2BP2, CD34, CD36, CD37, CD38, CD3D, CD3E, CD4, CD44, CD46, CD47, CD48, CD5, CD53, CD55, CD58, CD59, CD5L, CD6, CD63, CD81, CD82, CD84, CD8A, CD9, CD99, CDC37, CDC42, CDC42BPB, CDC50A, CDH5, CDSN, CEACAM1, CEACAM6, CEACAM8, CEMIP, CES1, CETP, CFB, CFD, CFH, CFHR1, CFHR4, CFHR5, CFI, CFL1, CFP, CHI3L1, CHL1, CHMP2A, CHMP4A, CHMP4B, CHMP5, CHMP6, CKAP5, CKB, CKM, CLDN3, CLDN5, CLEC12A, CLEC1B, CLEC3B, CLIC1, CLIC4, CLTC, CLU, CMBL, CMPK1, CMTM6, CNDP1, CNDP2, CNN2, CNP, CNPY3, CNRIP1, COASY, COL18A1, COL1A1, COL1A2, COL2A1, COL3A1, COL4A1, COL4A2, COL6A1, COL6A2, COL6A3, COLEC10, COLEC11, COMP, COPB1, COPS2, COPS4, COPS6, CORO1A, CORO1B, CORO1C, CORO2B, CORO7, COTL1, CP, CPA4, CPB2, CPN1, CPN2, CPNE1, CPNE2, CPNE3, CPPED1, CPS1, CR1, CRIP2, CRKL, CRLF3, CRNN, CRTAC1, CSK, CSRP1, CSTA, CSTB, CTDSP1, CTDSPL, CTSD, CTSG, CTSS, CTTN, CTTNBP2, CUL2, CXCR1, CXCR2, CXCR4, CYB5R3, CYBA, CYBB, CYBRD1, CYFIP1, CYFIP2, CYP27C1, CYP4F3, CYRIB, CYSTM1, DAAM1, DAB2, DARS1, DBH, DBNL, DCD, DCTN1, DCXR, DDAH2, DDB1, DDI2, DDOST, DDX21, DDX39B, DEF6, DENR, DERA, DHRS7, DHTKD1, DHX9, DIAPH1, DIP2B, DLG5, DNAJB11, DNAJC13, DNAJC5, DNASE1L1, DNM1L, DNM2, DOCK10, DOCK11, DOCK2, DOCK8, DOK3, DPP3, DPP4, DPYSL2, DSC1, DSC3, DSG1, DSP, DSTN, DYNC1H1, DYNC1I2, DYNC1LI1, DYSF, ECE1, ECM1, EDEM3, EEA1, EEF1A2, EEF1D, EEF1G, EEF2, EFNB1, EFR3A, EHBP1L1, EHD1, EHD3, EHD4, EIF2S1, EIF2S3, EIF4A1, EIF4A2, EIF4G1, EIF5A, ELANE, ELMO1, EML2, ENG, ENO1, ENO2, ENO3, EPB41, EPB41L2, EPB42, ERAP1, ERBIN, ERLIN2, ERMAP, ERP29, ERP44, ESAM, ESD, ESYT1, EXOC4, EXTL2, EZR, F10, F11, F11R, F12, F13A1, F13B, F2, F5, F7, F8, F9, FABP4, FABP5, FAH, FAM151A, FARSA, FAS, FASN, FBLN1, FBN1, FBXL17, FBXO7, FCAR, FCER1G, FCGBP, FCGR2A, FCGR3A, FCGR3B, FCN1, FCN2, FCN3, FDPS, FERMT3, FETUB, FGA, FGB, FGFBP2, FGG, FGL1, FGL2, FH, FHOD1, FKBP15, FLG, FLG2, FLNA, FLOT1, FLOT2, FMNL1, FN1, FN3K, FPR1, FPR2, FSCN1, FSTL1, FTH1, FYB1, FYN, G6PD, GANAB, GAPDH, GAPVD1, GC, GCA, GCFC2, GCLC, GCLM, GDI1, GDI2, GET3, GFUS, GGA1, GGCT, GGN, GGT1, GLIPR2, GLOD4, GLRX, GLUD1, GMDS, GMFG, GMPR, GNA11, GNA13, GNAI1, GNAI2, GNAI3, GNAQ, GNAS, GNAZ, GNB1, GNB2, GNG10, GNG2, GOLGA7, GOLM1, GOT1, GP1BA, GP1BB, GP5, GP6, GP9, GPI, GPLD1, GPR84, GPS1, GPX1, GPX3, GRAP2, GRB2, GRK6, GSDMA, GSN, GSR, GSS, GSTM3, GSTO1, GSTP1, GTPBP2, GUCD1, GUCY1B1, GYPA, GYPC, H1-5, H4C16, H6PD, HABP2, HAGH, HAL, HBA2, HBB, HBD, HBG1, HBG2, HBZ, HCLS1, HDHD2, HEBP1, HEG1, HGFAC, HK1, HK3, HLA-A, HLA-B, HLA-C, HLA-DPA1, HLA-DRA, HLA-DRB1, HLA-DRB3, HMBS, HMCN1, HMCN2, HMGB1, HMGN2, HNRNPA1, HNRNPA2B1, HNRNPC, HNRNPH1, HNRNPK, HNRNPM, HNRNPR, HNRNPU, HP, HPCAL1, HPR, HPRT1, HPX, HRG, HRNR, HSD17B11, HSD17B12, HSD17B4, HSP90AA1, HSP90AB1, HSP90B1, HSPA1L, HSPA4, HSPA5, HSPA8, HSPA9, HSPB1, HSPD1, HSPE1, HSPG2, HVCN1, HYOU1, ICAM1, ICAM2, ICAM3, ICAM4, IDH1, IDH2, IER3IP1, IFI35, IFITM2, IGF2R, IGFALS, IGFBP3, IGLL1, IGLL5, IGSF8, IL1RAP, ILF2, ILK, IMPDH2, INF2, INHBC, INPP5A, INSR, IPO7, IQGAP1, IQGAP2, ISOC1, IST1, ITGA2, ITGA2B, ITGA4, ITGA5, ITGA6, ITGAL, ITGAM, ITGAX, ITGB1, ITGB2, ITGB3, ITIH1, ITIH2, ITIH3, ITIH4, JAK1, JAM3, JCHAIN, JUP, KALRN, KEL, KIAA1614, KIF2A, KLKB1, KNG1, KPLCE, KPNB1, KPRP, KRAS, KRT1, KRT10, KRT13, KRT14, KRT16, KRT17, KRT18, KRT19, KRT2, KRT3, KRT31, KRT4, KRT5, KRT6A, KRT6B, KRT7, KRT73, KRT75, KRT77, KRT78, KRT8, KRT80, KRT9, LAMA2, LAMB1, LAMB2, LAMC1, LAMP1, LAMP2, LANCL1, LANCL2, LAP3, LASP1, LBP, LCA5, LCAT, LCK, LCN2, LCP1, LDHA, LDHB, LDLR, LGALS3, LGALS3BP, LGALS7B, LGALS9, LGALSL, LILRB2, LIMS1, LIPC, LMAN1, LMAN2, LMNA, LMNB1, LNPEP, LORICRIN, LPA, LRBA, LRCH2, LRG1, LRP1, LRRC25, LRRC32, LRRC57, LSP1, LST1, LTA4H, LTB4R, LTBP1, LTF, LUM, LXN, LY75, LYN, LYVE1, LYZ, MAMDC2, MAPK1, MAPK3, MAPRE2, MARCKS, MARCKSL1, MARCO, MASP1, MASP2, MBL2, MBP, MCAM, MCEMP1, MDH1, MDH2, MEDAG, MEGF8, MESD, MFGE8, MGAM, MGLL, MIF, MINDY1, MME, MMP25, MMP8, MMP9, MMRN1, MMRN2, MPIG6B, MPO, MPP1, MPST, MPZ, MSN, MST1, MTAP, MTHFD1, MTPN, MTSS1, MTTP, MUC1, MUC16, MUC2, MUC5B, MVP, MYADM, MYCT1, MYDGF, MYH1, MYH11, MYH2, MYH9, MYL6, MYL9, MYLK, MYO1C, MYO1F, MYO1G, NADSYN1, NAMPT, NAP1L1, NAP1L4, NAPA, NAPG, NAPRT, NCAM1, NCCRP1, NCK2, NCKAP1, NCKAP1L, NCKIPSD, NCSTN, NDRG1, NECTIN1, NEDD4L, NEFH, NEFL, NEFM, NEXN, NHERF1, NHERF2, NIBAN1, NID1, NIF3L1, NME1, NME2, NOTCH3, NPEPPS, NPM1, NPTN, NRAS, NRGN, NRP1, NSF, NSFL1C, NT5E, NUCB1, NUCB2, NUDT5, NUMA1, OAF, OIT3, OLA1, OLFM1, OLFM4, OLR1, ORM1, ORM2, OSTF1, OTUB1, OXSR1, P2RX1, P4HB, PA2G4, PABPC1, PACSIN2, PADI4, PAFAH1B1, PAFAH1B2, PAICS, PAK2, PARK7, PARP4, PARVB, PCBP1, PCMT1, PCSK9, PCYOX1, PDCD10, PDCD6, PDCD6IP, PDCL, PDE5A, PDIA3, PDIA4, PDIA6, PEBP1, PECAM1, PEF1, PF4, PFAS, PFKL, PFKP, PFN1, PGAM1, PGD, PGK1, PGK2, PGLS, PGLYRP2, PGM1, PGM2, PGM2L1, PHB1, PHB2, PI16, PI4K2A, PI4KA, PIGR, PIP, PIP4K2A, PITHD1, PKLR, PKM, PKP1, PLA2G7, PLBD1, PLCB3, PLEK, PLEKHO1, PLEKHO2, PLG, PLP2, PLS3, PLSCR1, PLSCR4, PLTP, PLXDC2, PLXNA2, PLXNA4, PLXNB1, PLXNB2, PML, PNP, PODXL, PON1, PON3, POSTN, PPA1, PPBP, PPIA, PPIB, PPP1CA, PPP1R12A, PPP1R18, PPP1R7, PPP2R1A, PPP6C, PRDX1, PRDX2, PRDX3, PRDX4, PRDX5, PRDX6, PRG4, PRH2, PRKACA, PRKACB, PRKAR1A, PRKAR2A, PRKAR2B, PRKCA, PRKCB, PRKCSH, PRNP, PROC, PROS1, PROZ, PRPS1, PRPSAP1, PRSS1, PRSS3, PRX, PSAP, PSAT1, PSMA1, PSMA2, PSMA3, PSMA4, PSMA5, PSMA6, PSMA7, PSMB1, PSMB2, PSMB3, PSMB4, PSMB5, PSMB6, PSMB7, PSMB9, PSMC1, PSMC2, PSMC3, PSMC4, PSMC6, PSMD1, PSMD12, PSMD2, PSMD3, PSMD5, PSMD6, PSMD9, PSME1, PSME2, PSMF1, PSTPIP2, PTBP1, PTMA, PTPA, PTPN11, PTPN6, PTPRA, PTPRB, PTPRC, PTPRCAP, PTPRG, PTPRJ, PTPRZ1, PTTG1IP, PTX3, PXDN, PYCR3, PYGB, PZP, QDPR, QPCT, QSOX1, RAB10, RAB13, RAB14, RAB1A, RAB1B, RAB21, RAB27A, RAB27B, RAB2A, RAB2B, RAB32, RAB35, RAB4A, RAB5A, RAB5B, RAB5C, RAB6A, RAB6B, RAB6C, RAB7A, RAB8A, RAB8B, RAC1, RAC2, RALA, RALB, RAN, RANBP1, RAP1A, RAP1B, RAP1GAP2, RAP2A, RAP2B, RARS1, RASA3, RASAL3, RASGRP2, RBP4, RDH11, RDX, RELN, RENBP, RFTN1, RFX8, RGS10, RGS19, RHAG, RHEB, RHOA, RHOF, RHOG, RIPOR2, RNASE3, RNF123, RNF8, RNH1, ROCK1, ROCK2, RP2, RPIA, RPL11, RPL13, RPL13A, RPL14, RPL15, RPL18, RPL31, RPL6, RPL7, RPL7A, RPLP0, RPLP2, RPN1, RPN2, RPS10, RPS13, RPS14, RPS15A, RPS16, RPS19, RPS2, RPS20, RPS23, RPS24, RPS25, RPS28, RPS3, RPS3A, RPS4X, RPS7, RPS8, RPS9, RRAS, RRAS2, RSU1, RTCA, RTN3, RTN4, RUVBL1, RUVBL2, S100A10, S100A11, S100A12, S100A14, S100A16, S100A4, S100A6, S100A7, S100A8, S100A9, S100P, SAA1, SAA4, SACM1L, SARS1, SBSN, SCAMP2, SDCBP, SEC11A, SELENBP1, SELENOP, SELL, SELP, SELPLG, SEMA7A, SEPTIN11, SEPTIN2, SEPTIN6, SEPTIN7, SEPTIN9, SERPINA1, SERPINA10, SERPINA11, SERPINA3, SERPINA4, SERPINA5, SERPINA6, SERPINA7, SERPINB1, SERPINB12, SERPINB3, SERPINB6, SERPINB9, SERPINC1, SERPIND1, SERPINF1, SERPINF2, SERPING1, SFPQ, SFTPB, SFTPD, SH3BGRL3, SHBG, SHH, SIGLEC5, SIGLEC9, SIRPA, SIRPB1, SIT1, SKAP2, SKP1, SLC14A1, SLC16A3, SLC1A5, SLC25A3, SLC25A5, SLC25A6, SLC29A1, SLC2A1, SLC2A3, SLC3A2, SLC40A1, SLC44A1, SLC44A2, SLC4A1, SLC6A17, SMIM1, SNAP23, SNCA, SND1, SNRPD2, SNRPD3, SNRPE, SNTB1, SOD1, SORD, SORL1, SORT1, SPARCL1, SPN, SPP2, SPRR3, SPTA1, SPTAN1, SPTB, SPTBN1, SRC, SRGAP2, SRGN, SRI, SRPRB, SSC5D, ST13, ST3GAL6, STAT3, STEAP3, STEAP4, STIP1, STK10, STK11, STK24, STK26, STK38, STK4, STMN1, STOM, STRADB, STX11, STX4, STX7, STXBP1, STXBP2, STXBP3, STXBP5, SUGT1, SULT1A1, SUSD1, SVEP1, SVIP, SYK, SYNE1, SYNGR2, SYNPO2, SYPL1, SYTL4, TAGLN2, TALDO1, TAOK1, TAOK3, TAX1BP1, TBC1D10B, TBC1D10C, TBC1D24, TCP1, TENM3, TF, TFG, TFPI, TFRC, TGFB1, TGFB1I1, TGFBI, TGM1, TGM2, TGM3, TGOLN2, THBS1, THBS4, TJP2, TKFC, TKT, TLN1, TLR2, TM9SF2, TM9SF4, TMBIM1, TMED10, TMEM109, TMEM205, TMEM63A, TMSB4X, TNC, TNFRSF10C, TNIK, TNN, TNPO3, TNXB, TPI1, TPM1, TPM3, TPM4, TPP1, TPP2, TRB, TSG101, TSN, TSPAN14, TSPAN15, TSPAN33, TSPAN9, TTN, TTR, TTYH3, TUBA1B, TUBA4A, TUBA8, TUBB, TUBB1, TUBB4B, TUBB6, TUFM, TWF2, TXN, TXNDC17, TXNDC5, TXNL1, TXNRD1, TYMP, TYROBP, UBA1, UBA7, UBAC1, UBASH3B, UBE2L3, UBE2O, UBXN6, UFC1, UGGT1, UGP2, UNC13D, UROD, USP14, USP15, USP5, UTS2, VAMP8, VASN, VASP, VAT1, VAV1, VCAM1, VCAN, VCL, VCP, VDAC2, VIM, VNN1, VNN2, VPS4A, VPS4B, VTA1, VTN, VWF, WARS1, WAS, WASF2, WBP2, WDR1, XPNPEP1, XPNPEP2, XPO1, XPO7, XRCC5, XRCC6, YARS1, YES1, YKT6, YOD1, YWHAB, YWHAE, YWHAG, YWHAH, YWHAQ, YWHAZ, ZG16B, ZNF143, ZNF385A, ZNF518A, ZNF665, ZYX
Column: JEX2-5-e70178-s003.xlsx-STable_3_Proteomics-Supplementary_Table_3_Proteomics_of_extracellular_vesicle-enriched_samples

Genes (106): A1BG, ABCG2, AFM, AGT, AHSG, AK7, ALB, ARL15, ATRN, AZGP1, BCHE, BNC2, BROX, C1RL, C2, CCS, CD8A, CFB, CFHR1, CFI, CNDP1, COLEC11, CP, CPB2, CPN1, CPN2, DLG5, DNASE1L1, ENO3, EXOC4, EXTL2, F12, F13B, F9, FKBP15, GET3, GFUS, GGN, GNG2, GPX3, GSTM3, HDHD2, HGFAC, HMBS, HP, HPX, HSD17B4, HSPB1, IGFALS, IPO7, ITIH1, ITIH2, ITIH4, KLKB1, KNG1, KPNB1, LANCL2, LGALSL, LPA, LUM, MPIG6B, OLA1, ORM1, PFAS, PGLYRP2, PGM2L1, PIGR, PLEKHO2, PLG, PRKAR2B, PROZ, PSMD9, PTPRG, RAB21, RAB6C, RBP4, RNF8, RPS28, RTCA, S100A4, S100A6, SELL, SEPTIN2, SERPINA3, SERPINA4, SERPINA5, SERPINA6, SERPINA7, SERPINC1, SERPIND1, SERPINF1, SERPINF2, SLC25A5, SNRPE, SPARCL1, SPP2, SRI, STIP1, STK26, STRADB, TF, THBS1, TTN, TXNDC5, UFC1, WBP2
Column: JEX2-5-e70178-s003.xlsx-STable_4_Sig_changed_proteins-Supplementary_Table_4_Significantly_changed_proteins_with_1_5_Fold_Change_in_abundance

Paper: PMC13525867
